Paper: PMC8384175 (part 5 of 12)
Source: Rummagene, which extracts columns of genes from supplementary tables. Genes are given as human symbols even where the study used another organism, and not in the table's order.

Column: pcbi.1009224.s006.xlsx-KIRC-Unnamed_8
Caption: Selected samples and features.(XLSX)  Click here for additional data file
Genes (2079): AADACL3 AADACL4 AADAT ABCB10 ABCC5 ABCD4 ABCF3 ABRACL ACAP2 ACAP3 ACAT2 ACBD3 ACKR3 ACOT1 ACOT2 ACOT4 ACOT6 ACOT7 ACSL1 ACTA1 ACTL6A ACTL8 ACTN1 ACTN2 ACTR10 ACTRT2 ACTRT3 ACYP1 ADAM20 ADAM21 ADAM29 ADAMTS2 ADAT2 ADCK1 ADGB ADGRG6 ADIPOQ ADRA1B ADSS1 ADSS2 AFDN AFG1L AGA AGMAT AGPAT4 AGRN AGT AGTRAP AGXT AHCTF1 AHDC1 AHI1 AHNAK2 AHSA1 AHSG AIDA AIG1 AJAP1 AK7 AK9 AKAP11 AKAP12 AKAP5 AKAP7 AKR7A2 AKR7A3 AKT1 AKT3 ALDH4A1 ALDH6A1 ALDH8A1 ALG11 ALG3 ALG5 ALKBH1 ALOX5AP ALPL AMD1 AMER2 AMN ANGEL1 ANGEL2 ANGPTL7 ANKMY1 ANKRD28 ANKRD37 ANKRD65 ANKRD9 ANO7 ANXA10 AP2M1 AP5M1 APOD AQP12A AQP12B AREL1 ARF1 ARFGEF3 ARFIP1 ARG1 ARG2 ARHGAP10 ARHGAP18 ARHGEF10L ARHGEF16 ARHGEF19 ARID1A ARID1B ARID4A ARID4B ARL10 ARL11 ARL8B ARMC2 ARMH4 ARPC4 ARPP21 ARV1 ASAP3 ASB1 ASB2 ASB5 ASF1A ASIC5 ASPG ATAD1 ATAD3A ATAD3B ATAD3C ATF3 ATG2B ATG4B ATG7 ATP10B ATP11B ATP12A ATP13A2 ATP13A3 ATP13A4 ATP13A5 ATP2B2 ATP2B4 ATP5IF1 ATP5MJ ATP6V0E1 ATP6V1D ATP7B ATP8A2 ATXN3 AUNIP AURKAIP1 B3GALNT2 B3GALT6 B3GLCT B3GNT5 B4GALT7 BAG5 BATF BATF3 BBOF1 BCHE BCL11B BCL6 BCLAF1 BDH1 BDKRB1 BDKRB2 BEGAIN BHLHE40 BNIP1 BOD1 BOK BPNT1 BRCA2 BRF1 BRK1 BROX BRPF1 BTBD6 BTBD7 BTD BTNL8 C14orf132 C14orf180 C14orf39 C1QA C1QB C1QC C1QTNF12 C1QTNF2 C1QTNF9 C1QTNF9B C1orf115 C1orf159 C1orf167 C1orf174 C1orf198 C1orf35 C3orf38 C3orf70 C4orf46 C5orf47 C5orf58 C6orf118 C6orf120 C6orf58 CA6 CAB39L CADM2 CALHM4 CALHM5 CALHM6 CALM1 CALML6 CAMK1 CAMK2N1 CAMK2N2 CAMTA1 CAND2 CANX CAPN10 CAPN2 CAPN7 CAPN8 CAPN9 CAPZB CASP3 CASP9 CASZ1 CATSPER4 CATSPERB CATSPERE CAV3 CBR4 CBY2 CBY3 CCDC110 CCDC122 CCDC169 CCDC170 CCDC174 CCDC175 CCDC177 CCDC196 CCDC197 CCDC198 CCDC27 CCDC28A CCDC39 CCDC50 CCDC70 CCDC85C CCDC88C CCN2 CCN6 CCNA1 CCNG1 CCNJL CCNK CCNL2 CCR4 CCR6 CCSAP CD164 CD164L2 CD52 CDA CDADC1 CDC40 CDC42 CDC42BPA CDC42BPB CDC50B CDCA4 CDHR2 CDK11A CDK11B CDK19 CDK8 CDKN2A CDKN2AIP CDKN2B CDX2 CELA2A CELA2B CELA3A CELA3B CENPF CENPW CEP104 CEP128 CEP170 CEP170B CEP19 CEP43 CEP44 CEP57L1 CEP85 CEP85L CFAP107 CFAP96 CGGBP1 CHCHD4 CHD5 CHGA CHL1 CHML CHMP2B CHRD CHRM3 CHURC1 CIDEC CINP CIROZ CITED2 CKAP2 CKB CLASP2 CLBA1 CLCN2 CLCN3 CLCN6 CLCNKA CLCNKB CLDN1 CLDN11 CLDN16 CLDN20 CLDN22 CLDN24 CLIC4 CLK4 CLMN CLSTN1 CLTB CLVS2 CMTM6 CMTM7 CMTM8 CNIH3 CNIH4 CNKSR1 CNKSR3 CNMD CNOT10 CNOT6 CNR2 CNST CNTN2 CNTN4 CNTN6 COA6 COA8 COG2 COG3 COG6 COL10A1 COL23A1 COL6A3 COLQ COPS8 COPS9 COQ6 COQ8A CORT COX16 COX20 COX8C CPAP CPB2 CPE CPEB4 CPLANE2 CPLX2 CPN2 CPNE9 CPSF2 CRBN CREBRF CRELD1 CRIP1 CRIP2 CROCC CRTAP CRYBG2 CRYGS CRYL1 CSNK1A1L CTAGE9 CTNNBIP1 CTRC CTSO CYP46A1 CYP4V2 CYSLTR2 D2HGDH DAAM1 DACT1 DACT2 DAZL DBN1 DCAF4 DCAF5 DCBLD1 DCHS2 DCLK1 DCLK2 DCLK3 DCPH1 DCTD DCUN1D1 DDI2 DDO DDOST DDX24 DDX41 DDX60 DDX60L DEGS1 DEGS2 DESI2 DFFA DFFB DGKG DGKH DGLUCY DHDDS DHRS12 DHRS3 DHRS7 DIAPH3 DICER1 DIO2 DIO3 DISC1 DISP1 DISP3 DLEU7 DLG1 DLK1 DLL1 DLST DNAH14 DNAJB11 DNAJC11 DNAJC15 DNAJC16 DNAJC19 DNAJC8 DNAL1 DOCK2 DOK3 DPF3 DPH3 DRAXIN DRC8 DRC9 DRD1 DSE DSTYK DTL DTYMK DUSP1 DUSP10 DUSP28 DVL1 DVL3 DYNC1H1 DYNC1LI1 DYNLT1 DYNLT2 DYNLT2B E2F2 EAF1 EBF1 EBPL ECE1 ECE2 ECHDC1 ECT2 ECT2L EDARADD EDEM1 EDNRA EEF1AKMT1 EFCAB11 EFCAB9 EFHD2 EGLN1 EHHADH EIF2B2 EIF2B5 EIF2S1 EIF4A2 EIF4E1B EIF4G1 EIF4G3 EIF5 EIF5A2 ELF1 ELOA EMC1 EMC3 EML1 EML5 ENAH ENO1 ENOX1 ENPP1 ENPP3 ENPP6 ENTPD5 EPB41 EPB41L2 EPHA2 EPHA3 EPHA8 EPHB2 EPHB3 EPHX1 EPM2A EPM2AIP1 EPRS1 EPSTI1 ERFE ERG28 ERGIC1 ERH ERO1B ERRFI1 ESD ESPN ESPNL ESR1 ESR2 ESRRB ESRRG ETFDH ETNK2 ETV5 EVL EXD2 EXO1 EXOC3L4 EXOC5 EXOC8 EXOSC10 EXOSC8 EXTL1 EYA3 EYA4 EZR F11 F12 FAAP20 FABP6 FABP7 FAF2 FAM110D FAM120B FAM124A FAM131A FAM131C FAM149A FAM153A FAM161B FAM162B FAM177B FAM181A FAM184A FAM193B FAM194C FAM216B FAM229B FAM43A FAM43B FAM76A FAM89A FANCD2 FANCD2OS FARP2 FAT1 FBLIM1 FBLL1 FBLN2 FBLN5 FBXL2 FBXO2 FBXO28 FBXO30 FBXO42 FBXO44 FBXO45 FBXO5 FBXO6 FBXO8 FBXW11 FBXW7 FCF1 FCN3 FETUB FGA FGB FGD5 FGF12 FGF18 FGF9 FGFR4 FGG FGR FH FHAD1 FHDC1 FHIP1A FIG4 FLRT2 FLT1 FLT3 FLT4 FLVCR1 FLVCR2 FMN2 FNDC1 FNDC10 FNDC3A FNDC3B FNIP2 FNTB FOS FOXI1 FOXN3 FOXO1 FOXO3 FREM2 FRG1 FRG2 FRG2C FRK FRMD1 FRY FSAF1 FSTL5 FUCA1 FUCA2 FUT8 FXR1 FYN FYTTD1 GABRA1 GABRA6 GABRB2 GABRD GABRG2 GABRP GAL3ST2 GALC GALE GALNT15 GALNT16 GALNT2 GALNT7 GALNTL6 GARIN2 GARIN4 GASK1B GBE1 GCSAML GFPT2 GGPS1 GHRL GHSR GINM1 GJA1 GJA3 GJB2 GJB6 GJC2 GJE1 GLB1 GLRA3 GLRB GLRX5 GMEB1 GMNC GNB1 GNB4 GNG4 GNPAT GOLGA4 GOLGA5 GOLIM4 GOLT1A GON7 GOPC GP5 GPATCH2 GPATCH2L GPATCH3 GPC1 GPD1L GPHB5 GPHN GPM6A GPN2 GPR12 GPR132 GPR135 GPR137B GPR153 GPR157 GPR160 GPR3 GPR31 GPR35 GPR6 GPR65 GPR68 GPRC6A GPRIN1 GPX2 GREM2 GRHL3 GRIA2 GRIP2 GRK6 GRM1 GRM6 GRM7 GSC GSKIP GSTZ1 GSX1 GTF2A1 GTF2F2 GTF2H5 GTF3A GTF3C6 GUCY1A1 GUCY1B1 GUK1 H2AC25 H2BC26 H3-3A H3-4 H6PD HACL1 HAND2 HBS1L HDAC11 HDAC2 HDAC4 HDDC2 HDLBP HEATR1 HEATR4 HEBP2 HECA HELT HES1 HES2 HES3 HES4 HES5 HES6 HEY2 HHIPL1 HHIPL2 HIF1A HIGD2A HINT3 HIVEP2 HK3 HLX HMGB1 HMGB2 HMGCL HMGN2 HMMR HNRNPA1L2 HNRNPAB HNRNPCL1 HNRNPH1 HNRNPR HNRNPU HP1BP3 HPF1 HPGD HRG HRH1 HRH2 HS3ST5 HSF2 HSP90AA1 HSPA2 HSPB7 HSPG2 HSPH1 HTR1D HTR1F HTR2A HTR3C HTR3D HTR3E HTR6 IARS2 IBA57 ICMT ID3 IFFO2 IFI27 IFI27L1 IFI27L2 IFI6 IFNGR1 IFNLR1 IFT54 IFT88 IGF2BP2 IGF2R IGSF21 IL12B IL17D IL17RC IL17RE IL1RAP IL20RA IL22RA1 IL22RA2 IL5RA ILKAP INF2 ING2 ING5 INSYN2B INTS11 INTS6 INTS7 IPCEF1 IQSEC1 IRAK2 IRF2 IRF2BP2 IRF2BPL ISCA2 ISG15 ISM2 ITM2B ITPK1 ITPKB ITPR1 IYD JAG2 JAGN1 JDP2 JKAMP JMJD4 KATNA1 KATNAL1 KAZN KBTBD6 KBTBD7 KCNAB2 KCNH5 KCNIP1 KCNK1 KCNK10 KCNK13 KCNK2 KCNMB1 KCNMB2 KCNMB3 KCNRG KCTD3 KCTD4 KDM1A KIAA0408 KIAA0586 KIAA1191 KIAA2013 KIF17 KIF1A KIF1B KIF25 KIF26A KIF26B KISS1 KL KLC1 KLHDC7A KLHL1 KLHL17 KLHL2 KLHL21 KLHL24 KLHL30 KLHL6 KLKB1 KLLN KMO KNG1 KPNA3 KPNA5 L3HYPDH L3MBTL3 LACC1 LACTBL1 LAMA2 LAMA4 LAMP3 LAPTM5 LATS1 LATS2 LAX1 LBR LCP1 LCP2 LDLRAD2 LDLRAP1 LEFTY1 LEFTY2 LGALS8 LGMN LHFPL4 LHFPL6 LIN28A LIN52 LIN9 LIPH LMAN2 LMCD1 LMLN LNX2 LPA LPAR6 LPGAT1 LPP LRAT LRBA LRCH1 LRCH3 LRP11 LRP2BP LRRC15 LRRC31 LRRC34 LRRC38 LRRC47 LRRC63 LRRC9 LRRFIP1 LRRFIP2 LRRIQ4 LRRN1 LRRN2 LSG1 LSM3 LSP1 LTBP2 LTC4S LTV1 LUZP1 LYPD8 LYPLA2 LYPLAL1 LYSET LYST LZIC MAB21L1 MAB21L2 MAB21L4 MACO1 MAD2L2 MAGEF1 MAML1 MAN1A1 MAN1C1 MAP10 MAP1LC3C MAP3K13 MAP3K21 MAP3K4 MAP3K5 MAP3K6 MAP3K9 MAP6D1 MAP7 MAP9 MAPK9 MARCKS MARK1 MARK3 MAS1 MASP1 MASP2 MAT2B MATN1 MAX MB21D2 MCCC1 MCF2L2 MCM9 MDM4 MECOM MECR MED18 MED23 MED4 MED6 MEDAG MEGF6 MELTF METTL24 METTL6 MFAP2 MFAP3L MFN1 MFN2 MGAT1 MGAT4B MIA3 MIB2 MICAL1 MICOS10 MICU2 MIDEAS MIIP MIPEP MIXL1 MKRN2 MLH1 MLH3 MLNR MLPH MMEL1 MMP23B MNAT1 MND1 MOAP1 MOK MORN1 MOXD1 MPC1 MPHOSPH8 MRNIP MRPL18 MRPL20 MRPL47 MRPL55 MRPS25 MRPS31 MRTO4 MSMO1 MSX2 MT1HL1 MTA1 MTCL3 MTFR1L MTFR2 MTHFD1 MTHFD1L MTHFR MTIF3 MTMR14 MTMR6 MTNR1A MTOR MTR MTRF1 MTRF1L MTUS2 MUC20 MUC4 MUL1 MXD3 MXRA8 MYB MYCT1 MYNN MYOM3 N4BP2L1 N4BP2L2 N4BP3 NAA16 NAA30 NAALADL2 NADK NAF1 NBEA NBL1 NBPF1 NBPF3 NCBP2 NCEH1 NCMAP NCOA7 NDUFA10 NDUFB1 NDUFB5 NECAP2 NEGR1 NEIL3 NEK1 NEK2 NEK3 NEK5 NEK9 NENF NEU4 NEURL1B NFASC NGB NHLRC3 NHP2 NHSL1 NID1 NIPAL3 NKAIN2 NLGN1 NLRP3 NMBR NMNAT1 NOC2L NOL9 NOP16 NOX3 NOXRED1 NPC2 NPHP4 NPM1 NPPA NPPB NPY1R NPY2R NPY5R NR0B2 NR2C2 NR2E1 NR3C2 NRDE2 NRROS NRXN3 NSD1 NSL1 NT5DC1 NTPCR NUDC NUDCD2 NUDT14 NUDT15 NUFIP1 NUMB NUP133 NUP210 NUP43 NUP58 NUS1 NVL OBSCN OGG1 OLFM4 OLIG3 OPA1 OPN3 OPRD1 OPRM1 OR11L1 OR13G1 OR14A16 OR14A2 OR14C36 OR14I1 OR14K1 OR1C1 OR2A4 OR2AJ1 OR2AK2 OR2B11 OR2C3 OR2G2 OR2G3 OR2G6 OR2L13 OR2L2 OR2L3 OR2L5 OR2M2 OR2M3 OR2M4 OR2M5 OR2M7 OR2T1 OR2T10 OR2T12 OR2T2 OR2T27 OR2T29 OR2T3 OR2T33 OR2T34 OR2T35 OR2T4 OR2T5 OR2T6 OR2T8 OR2W3 OR2Y1 OR4F5 OR6B2 OR6B3 OR6F1 OSTM1 OSTN OTOS OTUB2 OTUD3 OTX2 OXNAD1 OXTR PABPC3 PACC1 PACRG PACS2 PADI1 PADI2 PADI3 PADI4 PADI6 PAFAH2 PAK2 PALLD PALS1 PAN3 PANK3 PANK4 PAPLN PAPOLA PAQR7 PARK7 PARL PARP1 PARP4 PASK PAX7 PBOV1 PCDH17 PCDH20 PCDH8 PCDH9 PCMT1 PCNX1 PCNX2 PCNX4 PCYT1A PDCD1 PDCD10 PDCD2 PDCD6IP PDE10A PDE7B PDGFC PDIK1L PDLIM3 PDLIM7 PDPN PDS5B PDX1 PELI2 PER2 PER3 PERP PEX10 PEX14 PEX3 PEX5L PEX7 PFN3 PGBD2 PGBD5 PGD PGF PHACTR2 PHACTR4 PHC3 PHF10 PHF11 PHF13 PHYKPL PIGH PIGV PIGX PIGZ PIK3C2B PIK3CA PIK3CD PINK1 PITHD1 PKIB PLA2G2A PLA2G2C PLA2G2D PLA2G2E PLA2G2F PLA2G5 PLAAT1 PLAGL1 PLCH2 PLCL2 PLD1 PLD4 PLD5 PLEK2 PLEKHA6 PLEKHD1 PLEKHG1 PLEKHG3 PLEKHG5 PLEKHH1 PLEKHM2 PLEKHN1 PLG PLN PLOD1 PLRG1 PNLDC1 PNMA1 PNRC2 POLR1D POLR2H POMP POMT2 POSTN POU1F1 POU4F2 PPARG PPID PPIL4 PPIL6 PPM1A PPP1R13B PPP1R14C PPP1R15B PPP1R2 PPP1R36 PPP1R7 PPP1R8 PPP2R5A PPP2R5C PPP2R5E PPP4R3A PPP4R4 PRAMEF1 PRAMEF10 PRAMEF11 PRAMEF12 PRAMEF14 PRAMEF17 PRAMEF18 PRAMEF19 PRAMEF2 PRAMEF20 PRAMEF4 PRAMEF5 PRAMEF6 PRAMEF7 PRAMEF8 PRAMEF9 PRDM16 PRDM2 PRELID1 PRIMA1 PRKCH PRKCI PRKCZ PRKN PRLH PROP1 PROS1 PROSER1 PROX1 PROX2 PRR18 PRR20A PRR20B PRR20C PRR20D PRR20E PRR21 PRR7 PRRT3 PRSS38 PRSS48 PRXL2B PSEN1 PSEN2 PSMA3 PSMB1 PSMC1 PSMD2 PSPC1 PTAFR PTEN PTGR2 PTPN14 PTPN21 PTPRK PTPRU PTTG1 PUSL1 PWWP2A PYCR2 PYDC2 QKI RAB15 RAB17 RAB24 RAB32 RAB3GAP2 RAB42 RAB4A RAD18 RAD51B RAET1E RAET1G RAET1L RAF1 RAMP1 RANBP17 RAP1GAP RAPGEF2 RARS1 RASGEF1C RASL11A RB1 RBBP5 RBM25 RBM34 RBM44 RBM46 RBP7 RCAN3 RCBTB1 RCBTB2 RCC1 RCC2 RCOR1 RCOR3 RD3 RD3L RDH11 RDH12 REN REPS1 RER1 RERE REV3L RFC3 RFC4 RFPL4B RFTN1 RFX6 RFXAP RGCC RGS14 RGS17 RGS6 RGS7 RHCE RHD RHOJ RHOU RIN3 RIOX1 RMND1 RMND5B RNASEH2B RNASET2 RNF130 RNF145 RNF146 RNF168 RNF17 RNF175 RNF186 RNF187 RNF207 RNF217 RNF223 RNF44 RNF6 RNPEPL1 ROBO1 ROBO2 ROS1 RPA2 RPF2 RPL11 RPL21 RPL22 RPL22L1 RPL26L1 RPL32 RPL35A RPL39L RPS12 RPS3A RPS6KA1 RPS6KA2 RPS6KA5 RPS6KC1 RPS6KL1 RPUSD3 RRP15 RSPH3 RSPH4A RSPO3 RTL1 RTN1 RTP1 RTP2 RTP4 RUBCN RUBCNL RUFY1 RUNX3 RWDD1 RWDD4 RXFP1 RXFP2 RYR2 SACS SAMD11 SAMD15 SAMD3 SAMD5 SAMD7 SAP18 SAP30 SASH1 SCAF8 SCCPDH SCGB3A1 SCLY SCML4 SCNN1D SCRG1 SDCCAG8 SDE2 SDF4 SDHB SEC13 SEC62 SEC63 SEL1L SELENON SENP2 SENP5 SERAC1 SERINC1 SERP2 SERPINA1 SERPINA10 SERPINA11 SERPINA12 SERPINA3 SERPINA4 SERPINA5 SERPINA6 SERPINA9 SERPINE3 SERPINI1 SERPINI2 SERTM1 SESN1 SESN2 SETD3 SETD5 SETDB2 SETMAR SF3B5 SFN SFRP2 SFT2D1 SFXN1 SGCG SGK1 SGPP1 SH2D5 SH3BGRL3 SH3BP5 SH3BP5L SH3D19 SH3PXD2B SH3RF1 SHISA2 SHPRH SI SIAH3 SIMC1 SIPA1L1 SIPA1L2 SIVA1 SIX1 SIX4 SIX6 SKA3 SKI SKIL SLC10A1 SLC16A10 SLC18B1 SLC22A1 SLC22A16 SLC22A2 SLC22A3 SLC24A4 SLC25A15 SLC25A29 SLC25A30 SLC25A33 SLC25A34 SLC25A4 SLC25A47 SLC2A12 SLC2A2 SLC2A5 SLC2A7 SLC30A1 SLC30A10 SLC30A2 SLC34A1 SLC35D3 SLC35E2B SLC35F1 SLC35F3 SLC35F4 SLC38A6 SLC39A9 SLC45A1 SLC46A3 SLC51A SLC60A2 SLC66A1 SLC6A1 SLC6A11 SLC6A6 SLC7A1 SLC7A14 SLC8A3 SLC9A1 SLIRP SLIT3 SLITRK3 SLU7 SMAD9 SMCO1 SMIM1 SMIM2 SMLR1 SMOC1 SMOC2 SMPD2 SMPDL3A SMPDL3B SMYD2 SMYD3 SNAP47 SNAPC1 SNCB SNED1 SNRPE SNW1 SNX25 SNX3 SNX9 SOBP SOD2 SOHLH2 SORBS2 SOX13 SOX2 SPART SPATA13 SPATA16 SPATA17 SPATA21 SPATA4 SPATA7 SPCS3 SPDL1 SPEN SPMIP2 SPMIP3 SPOCK3 SPRTN SPRYD7 SPSB1 SPTB SPTLC2 SQSTM1 SRARP SRGAP3 SRM SRP9 SRRM1 SRSF10 SRSF4 SRSF5 SST SSU72 SSUH2 ST6GAL1 STAC STARD13 STC2 STK10 STK25 STMN1 STOML3 STON2 STOX2 STPG1 STUM STX11 STX12 STX19 STX7 STXBP5 SUCLA2 SUGT1 SUMF1 SUMO4 SUPT20H SUSD4 SUSD5 SYF2 SYN2 SYNDIG1L SYNE1 SYNE2 SYNE3 SYNJ2 SYNJ2BP SYT16 SYTL1 SYTL3 SZRD1 TAAR1 TAAR2 TAAR5 TAAR6 TAAR8 TAAR9 TAB2 TADA3 TAF12 TAF1A TAF5L TAGAP TAMM41 TARBP1 TARDBP TAS1R1 TAS1R2 TAS1R3 TATDN2 TATDN3 TBC1D32 TBC1D9B TBCCD1 TBCE TBL1XR1 TBP TBPL1 TBXT TC2N TCEA3 TCF21 TCL1A TCL1B TCP1 TDO2 TDP1 TDRD3 TDRD9 TECPR2 TEDC1 TENM2 TENM3 TENT5B TEX22 TEX26 TEX46 TFB1M TFB2M TFRC TGFB2 TGFB3 THAP3 THAP4 THBS2 THEMIS THEMIS2 THOC3 THPO THSD1 THUMPD3 TIAM2 TIGD4 TIMM9 TIMP4 TKTL2 TLL1 TLR2 TLR3 TLR5 TLX3 TM4SF19 TMA16 TMCC2 TMCO4 TMED10 TMED8 TMED9 TMEM121 TMEM131L TMEM144 TMEM154 TMEM179 TMEM181 TMEM184C TMEM192 TMEM200A TMEM200B TMEM201 TMEM207 TMEM212 TMEM222 TMEM229B TMEM240 TMEM242 TMEM244 TMEM260 TMEM278 TMEM40 TMEM41A TMEM43 TMEM44 TMEM50A TMEM51 TMEM52 TMEM63A TMEM63C TMEM81 TMEM82 TMPPE TNFAIP2 TNFAIP3 TNFRSF14 TNFRSF18 TNFRSF19 TNFRSF1B TNFRSF25 TNFRSF4 TNFRSF8 TNFRSF9 TNFSF10 TNFSF11 TNIK TNK2 TOMM20 TOMM20L TP53BP2 TP63 TP73 TPD52L1 TPRG1 TPRG1L TPT1 TPTE2 TRA2B TRAF3 TRAF3IP2 TRAF5 TRANK1 TRAPPC11 TRAPPC3L TRDN TRIM11 TRIM13 TRIM17 TRIM2 TRIM58 TRIM60 TRIM61 TRIM63 TRIM67 TRIM71 TRIML1 TRIML2 TRIP11 TRMT11 TRMT5 TRMT61A TRNAU1AP TRNP1 TRNT1 TRPC4 TSC22D1 TSEN2 TSHR TSNAX TSPAN17 TSPYL1 TSPYL4 TTC1 TTC13 TTC14 TTC29 TTC34 TTC7B TTC8 TTC9 TTLL10 TTLL2 TTLL3 TTLL5 TUBA3C TUBE1 TULP4 TWIST2 TXLNB UBE2F UBE2J2 UBE4B UBIAD1 UBL3 UBLCP1 UBP1 UBR4 UBR7 UBTD2 UBXN10 UBXN11 UBXN7 UFM1 UFSP2 UIMC1 ULBP1 ULBP2 ULBP3 UNC5A UNC79 UNC93A URAD URB2 USH2A USP12 USP13 USP48 USPL1 UST UTP14C UTRN UTS2 UTS2B VAMP3 VASH1 VASH2 VEGFC VGLL2 VGLL3 VGLL4 VHL VIP VIPAS39 VNN1 VNN2 VPS13D VPS36 VPS8 VRK1 VRTN VSX2 VTA1 VTI1B VWA1 VWA5B1 VWA5B2 VWA8 WARS1 WASF1 WASF2 WASF3 WBP4 WDFY2 WDR17 WDR20 WDR25 WDR26 WDR27 WDR49 WDR53 WDR64 WDR89 WDTC1 WNT3A WNT4 WNT7A WNT9A WRAP73 WTAP WWC1 WWC2 XKR8 XPC XPO4 XRCC3 XXYLT1 YEATS2 YLPM1 YTHDF2 YY1 ZAR1L ZBBX ZBED6 ZBTB1 ZBTB17 ZBTB18 ZBTB2 ZBTB24 ZBTB25 ZBTB40 ZBTB42 ZBTB48 ZC2HC1B ZC2HC1C ZC3H11A ZC3H12D ZC3H13 ZC3H14 ZDHHC14 ZDHHC18 ZDHHC19 ZDHHC20 ZDHHC22 ZFP2 ZFP36L1 ZFP42 ZFP62 ZFYVE1 ZFYVE21 ZFYVE26 ZMAT3 ZMYM2 ZMYM5 ZNF124 ZNF346 ZNF354A ZNF354B ZNF354C ZNF410 ZNF436 ZNF454 ZNF496 ZNF593 ZNF639 ZNF654 ZNF669 ZNF670 ZNF672 ZNF678 ZNF683 ZNF692 ZNF695 ZNF717 ZNF839 ZNF879 ZP4 ZUP1

Column: pcbi.1009224.s006.xlsx-LUAD-Unnamed_5
Caption: Selected samples and features.(XLSX)  Click here for additional data file
Genes (1825): AARS1 AARSD1 ABCA3 ABCA7 ABCC6 ABHD11 ABHD14B ABHD5 ABI3BP ABLIM3 ABO ACAA1 ACKR1 ACP3 ACTA2 ACTB ACTG2 ACTR1B ACTR3 ADAM12 ADAM8 ADAMDEC1 ADAMTS4 ADAMTSL2 ADAMTSL5 ADAP2 ADAR ADAT2 ADCK5 ADCY7 ADGRA2 ADGRF1 ADGRF5 ADGRL4 ADH1B ADM2 ADORA2B ADRB2 AGAP6 AGER AHCTF1 AHCYL1 AHCYL2 AHNAK2 AIM2 AK2 AK4 AKNA AKR7A2 ALDH1B1 ALDOA ALDOC ALG2 ALKAL1 ALOX15B ALOX5AP ALPK3 ALPL ALYREF AMIGO2 AMOTL1 AMT AMZ2 ANAPC1 ANGEL2 ANKRD22 ANKRD29 ANKRD44 ANKRD65 ANKS6 ANLN ANOS1 ANXA6 AOAH AOC3 AP1G1 AP4B1 APBA2 APBB1 APBB1IP APC APEX2 APLN APLNR APLP2 APOBEC3B APOBEC3D APOBEC3G APOBR APOD APOL3 APOL4 APOLD1 AQP3 AQP4 AQP5 AQP9 AREG ARGLU1 ARHGAP11A ARHGAP24 ARHGAP30 ARHGAP31 ARHGAP39 ARHGAP4 ARHGAP40 ARHGAP42 ARHGAP44 ARHGAP9 ARHGEF19 ARHGEF37 ARHGEF6 ARID4B ARID5A ARL17B ARL4C ARL5B ARL6IP1 ARMC6 ARMCX1 ARSL ARV1 ARVCF ASAP2 ASCC3 ASF1B ASPHD1 ASPM ASRGL1 ATAD2 ATAD3C ATIC ATOH8 ATP11A ATP13A2 ATP13A4 ATP8A1 AUNIP AURKA AURKB AUTS2 AZGP1 B2M B4GALNT4 BAIAP3 BAMBI BANF1 BANK1 BARX2 BCDIN3D BCL11B BCL2A1 BCL2L15 BCL6B BCLAF3 BCS1L BDP1 BEND5 BEND7 BEX2 BEX5 BGN BHLHE41 BICC1 BIN2 BIRC5 BLTP2 BLTP3A BMAL2 BMP2 BMP3 BMP5 BNIPL BOLA3 BORCS6 BPIFA1 BPIFB1 BRAP BRCA1 BRF1 BRIP1 BTBD9 BTG1 BTG3 BTK BTN3A1 BTN3A3 BTRC BUB1 BUB1B BZW2 C19orf53 C1QBP C1QTNF6 C1orf35 C2 C20orf96 C2orf42 C3orf18 C4B C4BPA C5orf24 C6orf141 C7 C8orf82 C9orf152 CA11 CABLES1 CABP4 CACHD1 CACNA2D2 CACNB3 CACNG4 CALHM2 CALHM6 CAMKK2 CAPZA1 CARD11 CARD16 CARMIL2 CARNMT1 CASK CASP1 CASZ1 CAT CAVIN2 CAVIN3 CCDC137 CCDC200 CCDC25 CCDC51 CCDC80 CCDC93 CCL13 CCL20 CCL3 CCL4 CCL4L2 CCL5 CCN4 CCNA2 CCNB1 CCNB2 CCNC CCNF CCR2 CCR4 CCR5 CCR7 CCT3 CCT7 CD180 CD1C CD2 CD209 CD247 CD27 CD276 CD28 CD300C CD300LF CD33 CD34 CD38 CD3D CD3E CD40LG CD48 CD5 CD69 CD79A CD79B CD80 CD83 CD84 CD8A CDA CDC20 CDC25C CDC42EP1 CDC45 CDC6 CDCA2 CDCA3 CDCA5 CDCA8 CDH11 CDH3 CDK1 CDK14 CDKL2 CDKN2B CDKN3 CDT1 CEACAM5 CEBPD CECR2 CENATAC CENPA CENPE CENPF CENPI CENPL CENPM CENPN CENPQ CENPU CENPW CENPX CEP170B CEP55 CEPT1 CERCAM CERK CERKL CFAP221 CFAP251 CFD CFL1 CFTR CGAS CH25H CHADL CHEK1 CHI3L2 CHIT1 CHL1 CHML CHN1 CHRDL1 CHRNB1 CHST14 CHST3 CHURC1 CIART CIITA CILP2 CIMIP1 CKAP2L CKMT1A CKMT1B CLDN1 CLDN12 CLDN18 CLDND1 CLEC10A CLEC12A CLEC2D CLEC4A CLEC5A CLEC7A CLIC6 CLINT1 CLIP3 CLK3 CLMN CLN3 CMTM3 CNIH4 CNKSR1 CNN1 CNNM3 COA6 COBL COL10A1 COL11A1 COL14A1 COL15A1 COL16A1 COL1A1 COL4A3 COL4A4 COL6A3 COL8A2 COL9A2 COLEC12 COLGALT1 COMP COP1 COPS7A COQ2 COTL1 COX17 COX6A1 CP CPA3 CPAMD8 CRABP2 CRACR2B CRBN CREB3L1 CREB3L4 CREBRF CRTAC1 CRY2 CRYM CS CSDC2 CSF2RA CSF2RB CSNK1D CST1 CST2 CST6 CSTF2 CTDSP1 CTHRC1 CTLA4 CTTNBP2NL CTXN1 CX3CL1 CX3CR1 CXCL1 CXCL10 CXCL12 CXCL13 CXCL14 CXCL2 CXCL9 CXCR3 CYB561D1 CYBB CYC1 CYCS CYLD CYP24A1 CYP27A1 CYP2S1 CYP2U1 CYP39A1 CYP4B1 CYP4V2 CYP4X1 CYRIA CYTH1 CYTIP D2HGDH DAB2 DACT3 DALRD3 DAPP1 DCTN5 DCTN6 DCUN1D3 DDAH1 DDI2 DDIT4 DDR2 DDX39A DDX3Y DDX60L DECR2 DEFB1 DEGS2 DELE1 DENND10 DENR DEPDC1 DEPDC1B DERL3 DES DHDH DIRAS1 DIS3L DIXDC1 DKK3 DLG3 DLG4 DLGAP5 DMBT1 DMRTA1 DMTF1 DMXL2 DNAH2 DNAJB13 DNAJC12 DNAJC22 DNMBP DOCK11 DOCK2 DOCK8 DOK2 DPH7 DPP4 DPT DPYD DPYSL3 DSCC1 DSN1 DST DSTYK DTL DTX2 DTYMK DUOX1 DUOXA1 DUS1L DUSP12 DUSP2 DUSP6 DYNLL1 DYSF E2F1 E2F8 ECM2 EDN1 EEF1A2 EFEMP2 EFS EGF EGLN3 EGR1 EIF1AX EIF1B EIF2AK1 EIF4A1 EIF4E EIF4EBP3 EIF5A EIF6 ELAPOR1 ELAPOR2 ELF5 ELFN2 ELK3 ELMOD3 ELN ELOVL6 EME1 EMILIN1 ENOPH1 ENPP5 ENTPD1 EPB41L2 EPHB2 EPHX2 EPHX4 EPM2AIP1 EPPK1 EPS8 ERAP1 ERAP2 ERCC2 ERCC6L ERG ERGIC3 ERICH2 ERICH5 ERP27 ESM1 ESPL1 ESPN ESYT3 ETFDH ETNK2 ETS2 ETV1 ETV7 EVA1C EVI2A EXO1 EXOC3L2 F13A1 F2R FADS2 FAM110C FAM114A1 FAM131A FAM135A FAM171A1 FAM20C FAM220A FAM229B FAM3B FAM50A FAM90A1 FANCD2 FANCI FARSB FBLN1 FBLN2 FBN1 FBRSL1 FBXL4 FBXL6 FBXO16 FBXO2 FBXO3 FBXO48 FBXO9 FCER1A FCGBP FCGR1A FCGR2A FCGR2B FCHSD2 FCMR FDCSP FDFT1 FEN1 FGD2 FGFR3 FGG FGL2 FHL2 FIG4 FIRRM FKBP10 FKBP11 FKBP14 FKBP1B FKBPL FLAD1 FLRT3 FLT3LG FLVCR1 FLVCR2 FMNL1 FMNL3 FMO4 FMR1 FNDC10 FOLR1 FOLR2 FOS FOSL1 FOXA3 FOXM1 FOXP3 FRK FRMD4B FSAF1 FTCDNL1 FUCA1 FUCA2 FUOM FYB1 FYCO1 GAB3 GABRD GADD45A GAL3ST1 GALNT14 GALNT5 GALNT6 GAMT GAPT GAS6 GAS7 GATA2 GATC GCNT3 GEN1 GFOD2 GFPT1 GGPS1 GGT5 GGT6 GGTA1 GGTLC1 GIMAP7 GINS1 GINS3 GJB1 GJB2 GLRB GLT8D2 GMIP GMPPA GMPR GNA13 GNB4 GNG2 GNG7 GNPTAB GOLGA7B GOLGA8A GOLGA8B GPR132 GPR34 GPR4 GPR65 GPR68 GPR84 GPR87 GPRIN2 GPS1 GPS2 GPSM2 GPT2 GPX3 GPX8 GRAMD2A GREM1 GRHL1 GSDMB GSPT1 GSPT2 GSTA1 GSTM1 GSTM2 GSTO2 GTF2H1 GTF2H2 GTSE1 GUCY1A1 GXYLT2 GZMA GZMB GZMK H1-2 H2AC25 H2AC6 H2AC8 H2AX H2AZ1 H2BC5 H3C10 H3C6 HABP2 HACD1 HACD4 HAPLN3 HAS3 HASPIN HBA2 HDGF HDGFL3 HDHD2 HDX HECA HECW2 HINT2 HIP1 HIVEP3 HJURP HK3 HKDC1 HLA-DOA HLA-DOB HLA-DQA2 HLA-DQB2 HLF HMMR HNRNPDL HOMER1 HOXB7 HOXC10 HPGDS HPS3 HRCT1 HROB HS3ST1 HSCB HSD17B4 HTATIP2 HTRA1 HTRA3 HYAL1 ICAM2 ICAM5 ICOS ID1 IER3IP1 IFI27 IFI44L IFNAR2 IFNLR1 IFT140 IFT57 IGF2BP2 IGFBP2 IGFBPL1 IGLL5 IGSF6 IKZF1 IKZF3 IL15 IL16 IL1RAP IL4I1 IL7 IL7R IMPA2 INF2 INMT INO80E INPP4B INPP5D INTS10 IQGAP3 IRF1 IRF8 IRS2 IRX2 ISCU ISG20L2 ISLR ISM1 ITGA2 ITGA8 ITGAL ITGAM ITGAV ITGB8 ITGBL1 ITM2A ITPA ITPKA JAK2 JAML KANSL1L KAT2B KBTBD8 KCNA3 KCNJ15 KCNN4 KCNQ1 KCNQ3 KCTD14 KDM1B KHDC4 KIAA1143 KIAA1549 KIAA1671 KIAA1958 KIF11 KIF12 KIF14 KIF16B KIF18B KIF20A KIF20B KIF23 KIF26B KIF2C KIF3C KIF4A KIFC1 KIFC2 KIT KLC3 KLC4 KLF15 KLF6 KLHDC7A KLHDC9 KLHL3 KLHL5 KMT2A KNL1 KNSTRN KNTC1 KPNA2 LACC1 LAMA2 LAMA4 LAMB1 LAMC3 LAMP3 LAMP5 LARGE1 LARP4B LAT2 LCMT2 LCN2 LCP1 LCP2 LDAF1 LDLRAD3 LFNG LGALS2 LGALS9 LGSN LIF LIMK1 LIMK2 LIPM LMCD1 LONRF2 LOXL1 LPAR1 LPAR6 LPL LRBA LRCH4 LRFN4 LRP1 LRRC14 LRRC15 LRRC25 LRRC3 LRRC59 LRRC75B LRRC8C LRRK1 LRRK2 LRRN4 LSAMP LSM12 LSM4 LSM5 LTAP1 LTB LTBP1 LTBP2 LTF LUC7L LUC7L3 LUM LY75 LYRM2 LZTS1 MAB21L4 MACC1 MACIR MACROD1 MACROH2A2 MAD2L1 MAGEE1 MALL MAMDC2 MAML1 MAML2 MAN1B1 MANBA MANEAL MAP10 MAP1A MAP1B MAP1S MAP3K13 MAP3K14 MAP3K3 MAPK15 MARCO MARK1 MARVELD1 MARVELD2 MASTL MAVS MB MBLAC2 MCAT MCCC2 MCM10 MCM4 MCM5 MCOLN2 MCTP1 MCUB MDFIC MDM4 MED13L MEF2C MELK MEOX2 METTL27 MEX3A MEX3D MFAP2 MFAP4 MFGE8 MFSD6L MICB MICOS13 MICU3 MID2 MILR1 MIX23 MKI67 MKRN2OS MLYCD MMP1 MMP12 MMP17 MMP28 MMP7 MMP9 MND1 MNDA MNX1 MOB3A MORC2 MOV10 MOXD1 MPND MRC1 MRGPRF MRI1 MROH6 MRPL15 MRPL16 MRPL19 MRPL21 MRPL32 MRPL40 MRPS25 MS4A1 MSC MSL3 MSLN MSRB1 MSRB3 MT1E MTERF3 MTFR2 MTHFD2 MTO1 MTURN MUC15 MUC21 MUC3A MUC4 MUC5B MVB12B MVK MXI1 MXRA7 MXRA8 MYBL2 MYH11 MYL9 MYLK MYO15B MYO1F MYO5C MZB1 MZF1 N4BP2L1 NAA15 NAA25 NAALADL1 NACA NAGS NAMPT NAXE NCALD NCAPD3 NCAPG NCAPG2 NCAPH NCKAP1L NCMAP NDC80 NDN NDRG1 NDST1 NDUFS2 NECAP2 NEIL1 NEK2 NELL2 NETO2 NFAM1 NFATC4 NFIA NFIX NFKBIA NFKBID NFKBIL1 NGEF NHS NICN1 NIN NINL NIPAL3 NKD2 NLGN2 NLRC5 NLRP1 NME1 NOCT NOL3 NOL7 NOPCHAP1 NOTCH2 NPDC1 NPHP3 NPIPA5 NPIPB15 NPM1 NPR3 NPRL3 NR1D1 NR1D2 NR3C2 NRGN NRP1 NSMCE4A NSUN5 NT5E NUDCD1 NUDT1 NUDT5 NUDT7 NUF2 NUP85 NUSAP1 NXT1 OAS2 OASL OCLN ODR4 OGFOD1 OLFM1 OLFM2 OLFML1 OLR1 OPN1SW ORC1 ORC6 OSR2 OSTM1 OVOL1 P2RX7 P2RY13 P2RY14 P2RY6 P2RY8 P3H1 P3H2 P3H3 P3H4 PABPC1L PAG1 PALD1 PALM PALM3 PAMR1 PANX2 PAPLN PARD3B PARP15 PARVB PAX8 PBK PC PCBD1 PCBP2 PCDH17 PCDHA11 PCDHB14 PCDHB2 PCED1A PCGF1 PCLAF PCP4L1 PCSK1N PCSK4 PCYOX1L PDE4B PDE6B PDGFD PDGFRA PDGFRB PDK1 PDK4 PDLIM2 PDLIM3 PDLIM4 PDPN PDPR PDSS1 PDZD2 PDZRN3 PEA15 PEBP4 PEG10 PELI2 PER2 PER3 PERM1 PET117 PEX12 PEX13 PEX3 PFDN2 PFN2 PGBD2 PGCKA1 PGGHG PGGT1B PGM2L1 PHACTR1 PHB1 PHGDH PHKA2 PHKG2 PHLDA1 PHTF2 PHYHD1 PHYKPL PID1 PIGB PIGR PIGU PIK3AP1 PIK3CD PIK3CG PIK3IP1 PIK3R3 PIK3R5 PILRA PIMREG PIP PIP4K2A PIP4P2 PIP5KL1 PITPNA PITX1 PKIB PKM PKMYT1 PKP2 PLA2G15 PLA2G2C PLA2G2D PLA2G4A PLAGL1 PLAU PLCB2 PLD4 PLEKHA4 PLEKHG1 PLEKHG4 PLEKHN1 PLEKHO1 PLEKHS1 PLK1 PLK4 PLLP PLN PLOD2 PLSCR4 PLTP PLVAP PLXNB3 PLXNC1 PMAIP1 PNISR PNMA2 PNMA8A POF1B POGK POLI POMZP3 PON2 PON3 POU2AF1 PPA1 PPARG PPIG PPP1R13B PPP1R14A PPP1R14C PPP1R14D PPP1R16B PPP1R1B PPP1R3C PPP2CB PPP2R3A PPP2R5E PPP4C PRC1 PRDM16 PRELP PRKAA2 PRKAR1A PRKCB PRKCE PRKCQ PRKD1 PRKG1 PRMT1 PROCR PRPF8 PRR11 PRR15 PRR36 PRR5L PRRX1 PRRX2 PSAT1 PSMB10 PSMB9 PSMC3IP PSRC1 PSTPIP1 PTAFR PTGDS PTGER4 PTGIR PTGS2 PTPN22 PTPN7 PTPRC PTPRH PTPRO PTTG1 PUF60 PUM1 PUM3 PUS1 PUS7 PWWP2B PXDN PYCR3 PYGO2 PYM1 QPCT QPRT QTRT1 RAB11B RAB38 RAB3IL1 RAB5IF RAC3 RACGAP1 RACK1 RAD51 RAD51AP1 RAD54L RAI2 RALGPS1 RAP1GAP RASA3 RASAL3 RASD1 RASGEF1A RASGRP1 RASGRP4 RASSF10 RASSF2 RBM11 RBMS3 RCAN3 RCCD1 RCN3 RECK RECQL4 REEP6 RERG RETREG1 RFC4 RGCC RGL4 RGN RGS17 RHBDF1 RHBDL1 RHNO1 RHOH RILPL2 RIN1 RIPOR1 RITA1 RNASE1 RND1 RND3 RNF128 RNF144B RNF212 RNF39 RNGTT RNPEP ROCK2 RORA ROS1 RPA3 RPL18 RPL23A RPL24 RPL29 RPL35 RPL36 RPL36A RPL39L RPP40 RPS15 RPS23 RPS26 RPS4X RPS4Y1 RPS6 RPS6KA6 RRAD RRAGB RRM2 RRP8 RSKR RTN1 RTN4R RTN4RL2 RTP4 RUNX3 RUVBL2 S100B S100P S1PR4 SAA1 SACK1D SACM1L SAMD1 SAMD4A SAMSN1 SAP30L SAPCD2 SARAF SARDH SARM1 SATB1 SBK1 SCAMP3 SCAND3 SCARA3 SCD5 SCGB1A1 SCGB3A1 SCGB3A2 SCIMP SCIN SCML1 SCNN1G SCT SCTR SDF2L1 SDR42E1 SEC31B SECISBP2 SECTM1 SELP SEMA4F SERF2 SERINC2 SERP2 SERPINE1 SERPINH1 SFRP2 SFRP4 SFTPA1 SFTPC SFXN4 SGCE SGO1 SGO2 SH3RF1 SH3RF2 SHC2 SHCBP1 SHE SHH SHROOM4 SIDT1 SIGLEC1 SIRPG SIT1 SIX1 SIX4 SKA1 SKAP1 SLAMF1 SLAMF6 SLAMF7 SLC12A8 SLC15A2 SLC16A9 SLC17A9 SLC1A1 SLC1A5 SLC22A17 SLC23A2 SLC25A10 SLC25A27 SLC25A37 SLC25A38 SLC26A1 SLC26A9 SLC27A3 SLC29A4 SLC2A1 SLC2A10 SLC35D4 SLC35F3 SLC37A3 SLC39A11 SLC39A8 SLC44A3 SLC44A5 SLC48A1 SLC4A4 SLC60A1 SLC67A1 SLC6A8 SLC7A2 SLC9A8 SLCO2B1 SLFN11 SLFN12 SLIT2 SLIT3 SMARCD3 SMC6 SMIM1 SMOC2 SMS SMUG1 SNAP47 SNCG SNRPC SNRPF SNX1 SNX10 SNX20 SNX25 SNX3 SOCS5 SOCS7 SORBS1 SORBS2 SORCS2 SOX12 SOX13 SOX2 SOX9 SP3 SPAG4 SPAG5 SPATS2L SPC24 SPC25 SPECC1L SPHK1 SPINK1 SPIRE2 SPN SPNS2 SPON1 SPON2 SPP1 SPRY1 SPTLC3 SRCIN1 SRP19 SRPX2 SRR SSC5D SSH2 SSPN SSR2 SSR4 ST3GAL5 ST8SIA4 STAB1 STAC STAMBP STARD10 STAT4 STEAP1 STIL STK10 STK17A STK33 STK36 STOX2 STT3A STX10 STX11 STX17 SULF1 SULT1C2 SUSD2 SUSD3 SUSD4 SUV39H2 SYDE1 SYNE1 SYNE3 SYNJ2BP SYT7 SYTL2 SYTL4 TACC3 TACO1 TADA1 TAF13 TAF9 TAGAP TANC2 TARS1 TASL TATDN3 TBC1D12 TBC1D20 TBC1D2B TBC1D30 TBC1D4 TBL2 TBX4 TBX5 TCEANC TCF4 TCF7 TEDC2 TENM4 TENT5C TESC TET2 TFAP2C TFB2M TFCP2L1 TFF3 TFPI2 TGFB1I1 THRB THY1 TIAM1 TIGIT TIMM17A TIPE3 TK1 TLE6 TLR7 TLR8 TM6SF1 TMEM108 TMEM132A TMEM134 TMEM139 TMEM163 TMEM164 TMEM184A TMEM185B TMEM200B TMEM216 TMEM273 TMEM33 TMEM41A TMEM61 TMEM63B TMEM63C TMEM8B TMEM91 TMIGD3 TMLHE TMOD1 TMOD2 TMPRSS4 TMT1B TNC TNFAIP8 TNFRSF12A TNFRSF17 TNFRSF18 TNFRSF19 TNFRSF25 TNFRSF4 TNIK TNK1 TNNC1 TNNT1 TOM1L2 TOMM5 TONSL TOP2A TOR1AIP2 TOR3A TOX TPM2 TPPP TPSAB1 TPSB2 TPSD1 TPX2 TRAF1 TRAF3 TRAF5 TRAIP TRAM1L1 TRANK1 TREM1 TRIAP1 TRIM22 TRIM45 TRIM52 TRIM59 TRIM66 TRIP13 TRNP1 TRNT1 TROAP TRPM2 TRPS1 TSC2 TSHZ3 TSPAN1 TSPAN5 TSPAN8 TSPOAP1 TSPYL5 TTC13 TTC19 TTC28 TTK TTLL3 TTYH2 TUBB3 TUBB6 TUBG1 TXNDC17 TXNDC5 UACA UBB UBD UBE2C UBE2G2 UBE2S UBE2T UBXN10 UGT8 UHRF1 UNC13B UNC13D UNC45A UNC5CL UPF2 UPF3A USB1 USP32 USP36 USP48 UTP6 UXS1 VAMP1 VANGL2 VCAM1 VCAN VEGFA VEPH1 VPS37D VSIG2 VSTM4 WARS2 WASF3 WDHD1 WDR27 WDR3 WDR43 WDR6 WDR74 WDR83OS WDR90 WFS1 WHRN WNT5B WRNIP1 WSB1 XK XKR9 XKRX XPR1 XRCC2 XRRA1 YBEY YIPF6 YKT6 ZBED5 ZBTB14 ZBTB18 ZBTB24 ZBTB3 ZBTB42 ZBTB7C ZC3H12D ZC4H2 ZCCHC17 ZCCHC24 ZEB1 ZEB2 ZFP2 ZFP92 ZFYVE27 ZIK1 ZMAT1 ZMYND19 ZNF132 ZNF154 ZNF18 ZNF211 ZNF224 ZNF229 ZNF232 ZNF280B ZNF285 ZNF287 ZNF296 ZNF319 ZNF415 ZNF418 ZNF439 ZNF467 ZNF471 ZNF480 ZNF518B ZNF580 ZNF584 ZNF608 ZNF626 ZNF641 ZNF662 ZNF671 ZNF692 ZNF740 ZNF750 ZNF76 ZNF774 ZNF783 ZNF789 ZNF79 ZNF880 ZRSR2 ZSWIM5 ZSWIM7 ZWINT ZYG11A
